Paper: PMC7072611
Source: Rummagene, which extracts columns of genes from supplementary tables. Genes are given as human symbols even where the study used another organism, and not in the table's order.

Column: cancers-12-00414.nxml--Genomic_and_Genetic_DATA
Caption: tumor DNA. Variants identified as pathogenic were visualized by the Integrative Genome Viewer (IGV). **Table 1**  Prediction analysis and American College of Medical Genetics (ACMG) classification of the variants in 13 driver oncogenes, observed with next generation sequencing (NGS) analysis on the tumor tissueGENEEPCAMMSH6TGFBR2MSH3APCPMS2EGFRMLH3NRASKRASBRAFMLH1
Genes (12): MSH3, PMS2, MLH3, EPCAM, TGFBR2, EGFR, BRAF, KRAS, MSH6, APC, NRAS, MLH1
